Gene lists read by software from the paper's tables and supplementary files (Rummagene). Names were converted to human gene symbols, whatever the organism studied; row order is not kept.

Genes (21): MEIS2 MYH7 NR2F2 NODAL SMAD6 ACTC1 HAND2 MYBPC3 TBX1 GATA6 GATA5 TBX20 GATA4 CRELD1 CITED2 MYH6 NOTCH1 SMAD2 HAND1 TAB2 TBX5
Column: v1.xml-Table_1-Gene

Paper: PMC8211463
